Paper: PMC12570143
Gene lists read by software from the paper's tables and supplementary files (Rummagene). Names were converted to human gene symbols, whatever the organism studied; row order is not kept.

Column: ic5c03503_si_002.pdf-7-site
Genes (9): C2 C3 C4A C5 C6 CDK5RAP1 CKLF POLR3G TBL1XR1
